Paper: PMC11771051
Gene lists read by software from the paper's tables and supplementary files (Rummagene). Names were converted to human gene symbols, whatever the organism studied; row order is not kept.

Column: 12866_2025_3745_MOESM1_ESM.pdf-10-Sample_Id
Genes (6): BAG6 C6orf47 CLIC1 GPANK1 MSH5 PRB3
